Paper: PMC12123357
Source: Rummagene, which extracts columns of genes from supplementary tables. Genes are given as human symbols even where the study used another organism, and not in the table's order.

Column: mmc2.xlsx-Overlap_with_Gene_List-Gene_names
Genes (29): ACHE, CHRM3, CHRNA4, CNR1, CYP11B2, CYP20A1, CYP2S1, CYP2U1, CYP46A1, CYP4X1, CYP51A1, CYP7B1, GABRA1, GAD1, GAD2, GRIN1, GRIN2B, GRIN3A, NR3C1, OPRM1, SCN2A, SCN3A, SCN7A, SCN9A, SIGMAR1, SLC17A6, SLC32A1, SLC6A1, TACR1
